Paper: PMC10946703
Gene lists read by software from the paper's tables and supplementary files (Rummagene). Names were converted to human gene symbols, whatever the organism studied; row order is not kept.

Column: DME-40-0.nxml-TABLE_2-Gene
Genes (11): ABCC8, EIF2AK3, FOXP3, GCK, GLIS3, INS, INSR, KCNJ11, LRBA, PDX1, RFX6
